Gene lists read by software from the paper's tables and supplementary files (Rummagene). Names were converted to human gene symbols, whatever the organism studied; row order is not kept.

Genes (13): AKT1, MAP3K1, JAK3, MET, IGF1R, FGFR1, EGFR, FLT3, BRAF, MAP3K2, RAF1, SRC, ALK
Column: cas0106-0208.nxml--Kinase
Caption: To elucidate the kinase selectivity, the inhibitory activities of FK-A**1**  Inhibitory activities of FK-A11 for 22 kinasesABLALKEML4-ALKEGFRFGFR1FLT3IGF1RJAK3METPDGFRαSRCAKT1BRAFErk1Erk2MAP2K1(MEK)MAP3K1MAP3K2p38αRAF1PI3K(p110α)mTOR

Paper: PMC4399029
